Paper: PMC10515914
Source: Rummagene, which extracts columns of genes from supplementary tables. Genes are given as human symbols even where the study used another organism, and not in the table's order.

Column: media-2.txt--M
Caption: for criteria. In a proteome-wide search, we found 1755 proteins that contain putative STMs (**Table S2**)
Genes (1676): A4GALT, AAK1, ABCA7, ABHD15, ABI1, ABI2, ABI3BP, ABLIM1, ABRA, ACACA, ACACB, ACAN, ACAP1, ACD, ACHE, ACP2, ACTRT2, ADAM17, ADAM19, ADAM33, ADAMTS14, ADAMTS19, ADAMTS7, ADAMTSL4, ADAMTSL5, ADCY7, ADGRA2, ADGRG2, ADGRG4, ADGRL1, ADNP2, ADRA1D, AEBP1, AGAP2, AGFG2, AHCYL2, AHNAK2, AHRR, AHSG, AIRE, AJM1, AKAP1, AKIRIN1, AKNA, AKT1S1, ALDOC, ALG13, ALK, ALMS1, ALOX12, ALX4, AMBN, AMER1, AMH, AMIGO3, AMOT, AMPH, ANGPTL1, ANKHD1, ANKHD1-EIF4EBP3, ANKLE1, ANKLE2, ANKRD11, ANKRD34A, ANKRD40, ANXA11, AOC1, AP2A1, APBA3, APC, APC2, APLP1, ARAP1, ARAP3, ARFGEF1, ARHGAP17, ARHGAP23, ARHGAP27, ARHGAP30, ARHGAP32, ARHGAP33, ARHGAP39, ARHGAP9, ARHGEF10, ARHGEF10L, ARHGEF11, ARHGEF16, ARHGEF17, ARHGEF18, ARHGEF5, ARID2, ARID3B, ARMC5, ARMH4, ARNT2, ARRB1, ASAP2, ASAP3, ASCL2, ASH1L, ASIC3, ASPH, ASPSCR1, ASXL1, ASXL2, ATAD5, ATAT1, ATF2, ATF5, ATF6, ATF7, ATF7-NPFF, ATF7IP, ATG12, ATG2A, ATG4D, ATG9B, ATN1, ATOSA, ATP1A1, ATRIP, ATXN1, ATXN1L, ATXN2, ATXN2L, ATXN7, ATXN7L2, B4GALNT4, BACC1, BACH2, BAG3, BAG4, BAG6, BAHCC1, BAHD1, BAIAP2, BAZ2B, BBS1, BCAR1, BCAR3, BCL11A, BCL11B, BCL2L10, BCL6, BCL9, BCL9L, BCLAF1, BCORL1, BCR, BEND4, BEST2, BEST4, BICRA, BIN1, BLNK, BNC1, BNIP5, BOC, BOP1, BORCS8-MEF2B, BPTF, BRCA2, BRD2, BRD3, BRD4, BRF2, BRME1, BSN, BSX, BTBD18, BTN2A1, BTN2A2, C10orf71, C11orf91, C12orf42, C16orf90, C19orf67, C1QL1, C1orf116, C1orf198, C2CD4D, C2CD5, C3orf22, C4orf54, C6orf132, C8orf58, CABIN1, CABLES1, CACNA1A, CACNA1B, CACNA1C, CACNA1D, CACNA1G, CACNA1H, CACNA1I, CACNB1, CACTIN, CAD, CALCOCO1, CAMK2B, CAMSAP1, CAMSAP2, CAMSAP3, CAMTA2, CANX, CAPN15, CAPRIN1, CARMIL1, CARMIL2, CASC3, CASKIN1, CASKIN2, CASP9, CBARP, CBFA2T2, CBS, CBX4, CC2D1A, CC2D1B, CC2D2A, CCDC102A, CCDC120, CCDC17, CCDC187, CCDC80, CCDC85C, CCDC9, CCNB1, CCNO, CCP110, CD19, CD248, CD300E, CD6, CD99, CDC27, CDC42BPB, CDC42EP5, CDCA8, CDH2, CDH22, CDH24, CDHR5, CDK12, CDK13, CDKL5, CDT1, CDX1, CEACAM20, CEBPE, CECR2, CEP104, CEP170, CEP170B, CEP192, CEP350, CEP68, CEP85, CFAP46, CHAF1B, CHAMP1, CHD3, CHD4, CHD5, CHD6, CHD8, CHPF2, CHRD, CHRDL2, CHRNA10, CHRNA4, CHRNB4, CIC, CIMAP1A, CIMAP1B, CIMAP1D, CIPC, CIROZ, CIZ1, CKAP5, CLASP2, CLCN1, CLEC2L, CLGN, CLIP1, CLNK, CLPTM1, CMYA5, CNGB1, CNKSR1, CNNM4, CNOT1, CNOT11, CNOT12, CNOT2, CNOT4, CNTFR, CNTROB, COL14A1, COL15A1, COL16A1, COL17A1, COL18A1, COL19A1, COL1A1, COL2A1, COL3A1, COL4A1, COL4A2, COL4A3, COL4A6, COL5A1, COL5A2, COL6A1, COL6A2, COL7A1, COL9A1, CPEB2, CPEB3, CPEB4, CPLANE1, CPSF6, CPXM1, CPZ, CRACD, CRACDL, CRAMP1, CRB2, CREB3L2, CREB3L4, CREBBP, CRIP3, CRTC1, CRTC3, CRYBG1, CRYZL2P-SEC16B, CSF1, CSF2RB, CSMD1, CSMD2, CSMD3, CSPG4, CSTF2, CT47B1, CTAGE1, CTNND2, CTTNBP2NL, CXXC1, CXorf49, CXorf49B, CYFIP2, CYP46A1, DAB1, DAB2, DACT2, DAG1, DAXX, DAZAP1, DBNDD1, DBNL, DBP, DCAF10, DCC, DCDC2B, DCP1B, DCTN1, DDI2, DDN, DENND1A, DENND3, DENND4B, DENND4C, DENND5A, DGKK, DGKZ, DHX34, DHX37, DIP2A, DISP2, DLAT, DLG3, DLGAP2, DLGAP5, DLX4, DLX5, DMBX1, DMRT2, DMRT3, DMRTA2, DMRTB1, DMRTC2, DMTN, DNAJB1, DNAJB13, DNAJC30, DNER, DNHD1, DNM1, DNM3, DNMBP, DOC2A, DOCK1, DOCK2, DOCK4, DOK1, DOK2, DOK3, DOK7, DOT1L, DPYSL2, DQX1, DRD2, DSC3, DSCAML1, DTL, DVL2, DYNC1LI1, DYSF, E2F1, E2F7, E2F8, EDC4, EDIL3, EEF1G, EEFSEC, EFCAB6, EFCAB8, EFS, EGR3, EGR4, EHBP1L1, EIF4G1, EIF4G2, EIF4G3, ELANE, ELAVL4, ELF2, ELK1, ELK3, ELL, ELL2, ELOA, EMID1, EMILIN2, EMILIN3, EML3, ENAM, EP300, EP400, EPAS1, EPN1, EPN3, EPOP, EPS15, EPS15L1, EPS8, EPX, ERF, ERFL, ERI2, ERICH6, ESAM, ESR1, ESRP2, ESRRA, ESRRB, ESYT3, ETV5, EVL, EVX1, EXOSC10, EZHIP, F12, FAAP100, FAM110A, FAM110D, FAM117A, FAM117B, FAM13C, FAM171A1, FAM181B, FAM184A, FAM193A, FAM193B, FAM20C, FAM47B, FAM89B, FAM90A1, FAM90A26, FARP2, FASN, FAT1, FAT3, FAT4, FBF1, FBN2, FBRS, FBRSL1, FBXL17, FBXO24, FBXO31, FBXO41, FBXO42, FBXW9, FCHO1, FCHSD1, FCMR, FCRL1, FCRLA, FEM1A, FEN1, FER1L6, FGD1, FGFR1, FHIP1B, FHOD1, FIGNL2, FILIP1L, FKBP15, FLNC, FLRT2, FLYWCH1, FMN1, FMN2, FN1, FNBP4, FNDC1, FNDC10, FOSL1, FOXB1, FOXB2, FOXE1, FOXE3, FOXF2, FOXJ1, FOXK1, FOXL1, FOXL2, FOXM1, FOXN1, FOXN3, FOXO4, FOXP4, FOXQ1, FRAS1, FREM1, FRMD1, FRMD4B, FRMD7, FRS3, FRY, FUT1, FXYD5, GAB2, GAB3, GAB4, GABRA1, GAGE1, GAGE10, GAGE12B, GAGE12C, GAGE12D, GAGE12E, GAGE12F, GAGE12G, GAGE12H, GAGE12I, GAGE12J, GAGE13, GAGE2A, GAGE2B, GAGE2C, GAGE2D, GAGE2E, GAGE4, GAGE5, GAGE6, GAGE7, GAGE8, GAK, GALNT6, GAS2L1, GAS2L2, GATA5, GATA6, GATAD2B, GBF1, GCM2, GDF5, GDF6, GFI1B, GFY, GGN, GGT6, GIGYF2, GLCCI1, GLI3, GLIS1, GLIS3, GMEB1, GMIP, GNL1, GOLGA3, GOLIM4, GON4L, GORASP1, GORASP2, GPATCH8, GPR162, GPR179, GRAMD1A, GRB10, GRB7, GREB1L, GRIN2D, GRINA, GSE1, GTF2IRD1, GTF3C2, HAVCR1, HCCS, HCFC1, HCFC1R1, HCN1, HCN4, HDAC5, HDGFL1, HDX, HECW1, HERC1, HERPUD1, HGFAC, HHEX, HIF3A, HIP1, HIP1R, HIPK3, HIVEP1, HIVEP2, HIVEP3, HMX2, HMX3, HNF1A, HOMEZ, HOXA3, HOXB13, HOXB3, HOXC12, HOXC4, HOXD13, HOXD9, HR, HROB, HS6ST3, HSF1, HSFX1, HSFX2, HSPG2, HTR3C, HTR3D, HTR3E, HTT, ICE1, IER5L, IFI16, IGDCC3, IGSF1, IGSF21, IGSF9, IGSF9B, IKBKG, IKZF5, IL12RB2, IL15RA, IL16, IL17RA, IL17RD, IL4R, ILF3, INF2, INO80B, INPP5D, INPP5E, INPP5J, INPPL1, INSRR, INSYN1, IQCE, IQCJ, IQCN, IQSEC2, IRAG1, IRF5, IRS2, IRX5, ISM2, ITCH, ITIH6, ITPKB, ITSN1, ITSN2, JCAD, JMJD7-PLA2G4B, JPH2, JPH4, KAT14, KAT2A, KAT5, KAT6A, KAT6B, KAT8, KATNB1, KATNIP, KBTBD11, KCNC2, KCNH2, KCNH4, KCNH5, KCNH6, KCNK4, KCNQ1, KCNQ2, KDF1, KDM2A, KDM3B, KDM4B, KDM6B, KEL, KHDRBS1, KHSRP, KIAA0586, KIAA1210, KIAA1217, KIAA1549, KIAA1549L, KIAA1614, KIAA1671, KIDINS220, KIF13B, KIF17, KIF1A, KIF1C, KIF20A, KIF24, KIF26A, KIF26B, KIFC2, KIFC3, KLF11, KLF13, KLF16, KLF3, KLF4, KLF5, KLHDC7B, KLHL42, KLRG2, KMT2A, KMT2B, KMT2C, KMT2D, KNDC1, KNG1, KRTAP10-1, KRTAP10-10, KRTAP10-11, KRTAP10-2, KRTAP10-3, KRTAP10-4, KRTAP10-5, KRTAP10-8, KRTAP10-9, KRTAP16-1, KRTAP29-1, KSR2, L3MBTL1, LACTB, LAMA2, LAMA5, LAMB4, LARP1, LARP4, LAS1L, LAT, LATS2, LCAT, LCP2, LDB3, LEMD1, LETM2, LHX5, LHX6, LIAT1, LIN37, LITAF, LMLN, LMNTD2, LMTK1, LMTK2, LMTK3, LNPK, LOC124901227, LPA, LPIN3, LPO, LPP, LRFN1, LRP5, LRRC24, LRRC37A, LRRC37A2, LRRC37A3, LRRC37B, LRRC56, LRRC66, LRRN4, LTBP4, LTBR, LZTS2, MACF1, MAGEB17, MAGEB18, MAGEC2, MAGEE1, MAGI2, MAML2, MAMSTR, MAN1C1, MAN2B1, MAP1A, MAP1S, MAP2K7, MAP3K1, MAP3K10, MAP3K11, MAP3K12, MAP3K13, MAP3K21, MAP3K6, MAP3K7, MAP3K9, MAP4K1, MAP4K2, MAP7D1, MAPK7, MAPK8IP2, MARCKS, MARVELD3, MAST2, MAST3, MAST4, MATK, MBD5, MBD6, MBNL2, MCAT, MCIDAS, MCM3AP, MDC1, MED1, MED12, MED13, MED13L, MED14, MED15, MED26, MEF2B, MEGF9, MESP1, MFF, MGA, MGAM2, MGME1, MIA2, MICAL3, MICALL1, MICALL2, MIER2, MINAR1, MINDY2, MINK1, MISP, MKI67, MLXIP, MLXIPL, MMP15, MMP2, MMP24, MMP28, MMP3, MMP9, MN1, MNMIP1, MNT, MOG, MORC3, MOV10, MPLKIP, MROH1, MRTFA, MS4A15, MS4A4E, MSL2, MTA1, MTCL1, MTCL2, MTO1, MTSS2, MXRA5, MXRA7, MXRA8, MYBL2, MYBPC2, MYBPHL, MYCL, MYLK3, MYO15A, MYO15B, MYO18B, MYO19, MYO9B, MYOZ3, MYPN, MYRF, MZF1, NAB2, NACAD, NAF1, NAGS, NAPRT, NAT10, NAV2, NBEAL2, NBR1, NCAN, NCAPH2, NCCRP1, NCKAP5, NCKAP5L, NCOA2, NCOR1, NCOR2, NDC1, NDST1, NDST2, NEDD9, NELFA, NEO1, NES, NEXMIF, NFATC1, NFATC2, NFATC3, NFATC4, NFIB, NFIX, NFRKB, NHERF1, NHS, NHSL1, NHSL3, NIBAN2, NID2, NIPBL, NKX1-2, NKX2-5, NLGN1, NLGN2, NLGN3, NLGN4X, NLGN4Y, NLRP1, NOBOX, NOCT, NOS2, NOS3, NOTO, NPAP1, NPAS1, NPIPB15, NPIPB6, NPIPB8, NPIPB9, NPRL3, NR1D1, NR2F2, NR4A1, NR4A2, NR4A3, NRG3, NRIP1, NRK, NRXN2, NRXN3, NSD1, NT5C1B, NT5C1B-RDH14, NTRK1, OAS3, OBSCN, ODAD1, OFD1, OGFR, OIT3, OLFML2B, ORAI3, OSBPL9, OSGIN1, OTOG, OXT, P3H3, PACS2, PADI1, PADI2, PADI4, PAIP1, PAK2, PAK4, PAK5, PALD1, PANK2, PANK4, PARD3B, PARL, PARP10, PARP6, PARP8, PASK, PC, PCARE, PCDH12, PCDH15, PCDH20, PCDH8, PCDH9, PCDHA9, PCF11, PCGF2, PCLO, PCM1, PCNX3, PCSK1, PDE12, PDE5A, PDHX, PDLIM2, PDLIM4, PDLIM5, PDLIM7, PDZD2, PDZD4, PDZD7, PDZD8, PELP1, PER1, PERM1, PEX1, PFKFB2, PGBD5, PGM2, PGM2L1, PGR, PHACTR4, PHC2, PHC3, PHF21B, PHLDB1, PHLPP1, PHRF1, PIANP, PIAS1, PIF1, PIK3C2A, PIK3C2B, PIK3R1, PIK3R2, PIP4K2B, PIP4P1, PITPNM1, PITPNM2, PKD1, PKN1, PKN3, PKNOX1, PLA2G4B, PLAGL1, PLAGL2, PLB1, PLCG1, PLCH2, PLEKHA4, PLEKHA7, PLEKHG1, PLEKHG2, PLEKHG4, PLEKHG5, PLIN1, PLK3, PLPPR2, PLPPR3, PLXNB1, PLXND1, PM20D1, PMEL, PNMA5, PNPLA1, PNPLA6, PNPLA7, PNPO, PNRC2, PODXL, PODXL2, POGZ, POLR2A, POLR3B, POM121, POM121C, POM121L2, POMGNT2, POU2AF2, PPARGC1B, PPDPF, PPFIA3, PPFIA4, PPFIBP2, PPIL4, PPP1R10, PPP1R12C, PPP1R13B, PPP1R13L, PPP1R15A, PPP1R15B, PPP1R35, PPP1R3D, PPP1R3G, PPP4R1, PPP4R4, PPP6R1, PPRC1, PRAC2, PRAM1, PRDM10, PRDM14, PRDM15, PRDM2, PRDM8, PRICKLE1, PRICKLE2, PRICKLE3, PRKCQ, PRKCSH, PROB1, PROP1, PROSER2, PROX2, PRPF6, PRPF8, PRR12, PRR14, PRR15, PRR16, PRR18, PRR19, PRR23A, PRR23B, PRR23C, PRR27, PRR30, PRR35, PRR36, PRRC1, PRRC2A, PRRC2B, PRRC2C, PRRT3, PRRT4, PRRX2, PRSS36, PSD, PSD4, PSKH1, PSMB8, PSMF1, PSORS1C2, PTCH1, PTCH2, PTK2, PTPN21, PTPN23, PTPN4, PTPRN, PTPRQ, PWWP2B, PWWP3A, PXN, QRICH1, QRICH2, QSOX1, RAB11FIP5, RAB44, RABL6, RAD21, RAD23A, RAD23B, RAD54L2, RAD9A, RADIL, RADX, RALGDS, RANBP3, RAP1GAP2, RAPGEF1, RAPGEF5, RAPGEF6, RAPGEFL1, RAPH1, RASSF7, RAVER1, RB1, RBBP8, RBBP8NL, RBM10, RBM20, RBM25, RBM27, RBM33, RBM38, RBM42, RBMS3, RBPMS2, RBSN, RC3H1, RCAN2, RCSD1, REC8, RECQL4, RELA, RELT, REPIN1, RERE, REST, RFX4, RGL2, RGL3, RGL4, RGMB, RGS12, RGS20, RGS9, RHBDD3, RHOXF1, RIMS1, RINL, RIOX1, RIPOR1, RITA1, RNF10, RNF149, RNF169, RNF19B, RNF213, RNF214, RNF216, RNF217, RNF222, RNF225, RNF38, ROBO3, ROBO4, ROR1, RORC, RP1L1, RPAP1, RPH3AL, RPP25L, RPS6KA4, RREB1, RRP1B, RSPH4A, RTKN, RTL10, RTL3, RTL5, RTN2, RTN4, RXRB, S1PR3, SACK1G, SALL2, SALL3, SALL4, SAMD11, SAMD4A, SAMD4B, SAPCD2, SASH1, SATL1, SAXO6, SBF1, SBNO1, SCAF1, SCAF4, SCAND1, SCAP, SCARF1, SCARF2, SCML2, SCML4, SCRIB, SCYL1, SCYL3, SDK1, SEC16A, SEC16B, SELENOV, SEMA6B, SEMA6C, SEPTIN4, SETBP1, SETD1A, SETD1B, SETD2, SETD5, SETDB1, SEZ6, SEZ6L, SEZ6L2, SF1, SF3A1, SF3B1, SF3B2, SFPQ, SGIP1, SH2B2, SH2D3A, SH3BP1, SH3GL1, SH3KBP1, SH3RF1, SH3RF2, SH3RF3, SHANK1, SHANK2, SHANK3, SHARPIN, SHF, SHISA7, SHPK, SHROOM1, SHROOM2, SIGLEC12, SIM2, SIMC1, SIN3A, SIPA1L2, SIPA1L3, SIX5, SKOR1, SLC12A7, SLC12A9, SLC16A10, SLC18A3, SLC24A1, SLC25A46, SLC26A9, SLC2A4RG, SLC30A6, SLC49A3, SLC4A8, SLC6A5, SLC9A5, SLFNL1, SLITRK6, SMAD1, SMAD2, SMAD3, SMAD5, SMAP2, SMARCA4, SMG6, SMPD1, SMPD4, SMTN, SNAI2, SNAI3, SNAPC4, SNORC, SNPH, SNTA1, SNW1, SOCS1, SOCS3, SOCS7, SOHLH1, SON, SOS1, SOWAHA, SOWAHB, SOX17, SOX18, SOX30, SOX5, SOX6, SOX7, SOX8, SP110, SP2, SP5, SP7, SPAG17, SPAG4, SPATA22, SPATA31A1, SPATA31A3, SPATA31A5, SPATA31A6, SPATA31A7, SPATA31C1, SPATA31C2, SPATA31D1, SPATA31D3, SPATA31D4, SPATA31E1, SPATA31F1, SPATA31G1, SPATA32, SPATC1, SPEF2, SPEG, SPEM3, SPEN, SPHK2, SPMAP2, SPMIP1, SPMIP5, SPOCD1, SPPL2B, SQSTM1, SRC, SRCAP, SRCIN1, SREBF1, SRGAP3, SRMS, SRRM2, SSC5D, SSH2, STAC3, STARD9, STAT2, STIL, STIM1, STK11IP, STON1, STON1-GTF2A1L, STPG1, STRC, STXBP5, SYCP2L, SYDE1, SYN3, SYNE4, SYNJ1, SYNPO, SYNPO2, SYNPO2L, TAB2, TAB3, TACC2, TAF1C, TAF3, TAF4, TANC1, TANC2, TANK, TAOK2, TAPBP, TARBP2, TBC1D17, TBC1D25, TBKBP1, TBX10, TBX6, TBXT, TCERG1L, TCF12, TCF3, TCF4, TCF7L1, TCF7L2, TCOF1, TCTN3, TEAD2, TEAD4, TELO2, TEPSIN, TESK1, TET1, TET3, TEX13D, TFAP2A, TFAP2B, TFEB, TFPT, TGM1, TGOLN2, THADA, THAP7, THAP8, THRAP3, TICAM1, TICRR, TIGD5, TLE4, TMEM108, TMEM131, TMEM132E, TMEM151A, TMEM200B, TMEM201, TMEM209, TMEM221, TMEM255B, TMEM79, TMEM92, TMPRSS13, TNFRSF10C, TNFRSF10D, TNFRSF13C, TNFRSF8, TNK2, TNRC18, TNRC6B, TNRC6C, TNS1, TNS2, TNS4, TNXB, TOGARAM1, TOGARAM2, TONSL, TOX2, TOX3, TOX4, TP53, TP53BP1, TPR, TPRN, TPST1, TRABD2B, TRAF3IP2, TRAF4, TRAPPC12, TRAPPC14, TRERF1, TRIB1, TRIL, TRIM10, TRIM11, TRIM16, TRIM3, TRIM33, TRIM47, TRIM65, TRIOBP, TROAP, TRPM2, TSC1, TSC22D4, TSPOAP1, TTBK1, TTBK2, TTLL10, TTLL3, TTLL5, TTN, TTPAL, TYRP1, VASN, VCX, VEGFB, VEZF1, VGF, VGLL2, VHL, VIRMA, VPS37C, VSIG1, VWCE, WAC, WBP1L, WDR6, WDR88, WEE1, WHR1, WHRN, WIPF3, WIZ, WNK1, WNK2, WNK4, WNT10A, WNT6, WWP1, WWP2, XAGE2, XAGE3, XDH, XKR5, YLPM1, YTHDF1, YY1AP1, ZAN, ZAR1L, ZBED4, ZBTB20, ZBTB4, ZC3H12D, ZC3H4, ZCCHC14, ZCCHC8, ZCWPW1, ZDHHC1, ZDHHC8, ZEB2, ZFAT, ZFC3H1, ZFHX2, ZFHX3, ZFHX4, ZFP36, ZFPM1, ZFR2, ZGLP1, ZGRF1, ZKSCAN7, ZMAT4, ZMIZ1, ZMIZ2, ZMYND8, ZNF106, ZNF142, ZNF174, ZNF219, ZNF318, ZNF341, ZNF384, ZNF385A, ZNF385C, ZNF395, ZNF444, ZNF462, ZNF467, ZNF469, ZNF536, ZNF541, ZNF574, ZNF592, ZNF652, ZNF653, ZNF683, ZNF684, ZNF687, ZNF688, ZNF746, ZNF750, ZNF804A, ZNF831, ZNF853, ZSCAN21, ZSCAN25, ZSWIM8, ZXDA, ZXDB, ZYX, ZZEF1
